Paper: PMC12536663
Gene lists read by software from the paper's tables and supplementary files (Rummagene). Names were converted to human gene symbols, whatever the organism studied; row order is not kept.

Column: mmc1.pdf-0-S17; mmc2.pdf-12-S17
Genes (8): RPS23 RPS24 RPS20 RPS26 RPS19 RPS18 RPS21 RPS25
